Paper: PMC4495416
Gene lists read by software from the paper's tables and supplementary files (Rummagene). Names were converted to human gene symbols, whatever the organism studied; row order is not kept.

Column: srep12003-s1.pdf-0-GeneID
Caption: Supplementary Information
Genes (22): ADRA2C, ADRB3, ATG9B, BARX1, C2orf66, CA9, CBFA2T3, CHRNA4, FAM110C, HAND1, HBA1, HBA2, KISS1, LHX5, MT3, MYCL, OLIG1, PRTN3, RIMS4, S1PR4, SNCB, TNNT3

Column: srep12003-s1.pdf-1-PNCK
Caption: Supplementary Information
Genes (23): AK4, C2orf72, C5orf46, CDK18, CLEC3B, COXFA4L2, CREG2, CSF2, EGR2, ENO2, GPR146, HRH3, ISM2, JAM2, KCNC3, KISS1R, L1CAM, NDRG1, NEUROD2, NYAP1, PPFIA4, PTPRN, TMEM74B

Column: srep12003-s1.pdf-2-PRRT4
Caption: Supplementary Information
Genes (22): AKAP12, ATF3, BEND5, CCDC184, CERS1, CFAP96, DEPP1, EGLN3, GFAP, GPR160, HILPDA, LANCL3, MNMIP1, NAT16, NOTUM, PDGFB, PDZD4, PMP2, RGS16, SLC38A5, TCAF2, ZP1

Column: srep12003-s1.pdf-3-FAM153B
Caption: Supplementary Information
Genes (24): ADGRB1, ANO9, BNIP3L, CAMK2B, EFCAB3, EPHA3, ESM1, ESPN, GDF1, INSIG2, LINGO1, LINGO3, LRRC4B, MXI1, NPAS1, PTGES, RASSF2, RTN4RL1, SERPINE1, SH2D2A, SPAG4, SPINK1, VLDLR, WFDC3

Column: srep12003-s1.pdf-4-DOK3
Caption: Supplementary Information
Genes (24): AFAP1L1, ALOXE3, ANKRD1, ARC, BNIP3, CAMK2N1, CXCL8, CYP1A1, ERO1A, FAM162A, GDF6, GRIN1, HHIP, HTR2A, IGFBP3, ITGAM, LOX, NECTIN4, NRN1, OTP, SIGLEC14, SIK1, SLC6A8, TGFA

Column: srep12003-s1.pdf-5-NDNF
Caption: Supplementary Information
Genes (23): ANG, ANO7, ARFGEF3, BOK, DPYSL4, DUOXA2, DUSP1, EFNA3, GPR155, HOXD1, INHBA, KIF1A, LCN15, LIMS2, MT1X, NMU, PFKFB4, SNORC, STC1, TFF2, TTC29, ZMAT4, ZSWIM5

Column: srep12003-s1.pdf-6-PRODH
Caption: Supplementary Information
Genes (23): ALDOC, ANGPTL4, APLN, ARHGDIG, B3GNT4, CAMK2A, CFAP144, FAM43B, GALNT18, HOXA13, IL2RG, ISG20, KCNT1, LGALSL, MAP3K7CL, NXPH4, OSCAR, PDK1, PPP1R3C, PPP2R2C, PRR5L, SLC16A3, SNTA1

Column: srep12003-s1.pdf-7-GPR35
Caption: Supplementary Information
Genes (24): ANKRD37, ARVCF, CELF4, COXFA4L3, DHRS13, GADD45B, KCTD11, LBH, MAFF, MAP6D1, MUC1, POU3F1, RGMA, RNASE4, RNF122, SACK1E, SEMA7A, SORBS2, SYTL2, TFR2, TMEM145, TMEM158, VEGFA, ZNF395

Column: srep12003-s1.pdf-8-GOLGA7B
Caption: Supplementary Information
Genes (21): CA12, DIPK2A, FABP6, FOSB, FST, GOLGA6D, GYS1, HK2, HOMER1, ICAM5, IGFBP1, IRS2, KCNK13, PLOD2, POU3F2, PPP1R3B, PRSS53, RAP1GAP, RCOR2, RORA, SLAMF9

Column: srep12003-s1.pdf-9-PTGIR
Caption: Supplementary Information
Genes (24): AANAT, ANKZF1, ANXA8L1, ARHGEF37, CACNB4, CLDN14, COL13A1, EGLN1, MAP7D2, NEBL, PEAR1, PFKFB3, PGK1, PLA2G4D, POU2F2, PRKAA2, PTGS1, PTPRF, SCN3B, SLC2A1, SLC2A3, STC2, SUSD2, WSB1

Column: srep12003-s1.pdf-10-CHSY1
Caption: Supplementary Information
Genes (23): ADM2, ALS2CL, CCN2, CRB2, CSPG5, DAW1, EEF1AKMT3, GLUL, GPT2, GREM2, ITPR1, LRRC4, NOS3, PLAT, PPP1R13L, PPP2R5B, RIMKLA, RIOK3, RNF144B, S1PR1, SACK1H, SLC1A1, WNT5B

Column: srep12003-s1.pdf-11-BRSK2
Caption: Supplementary Information
Genes (22): ACHE, ARLN, BLNK, CEMIP, CFAP69, CHST5, CSTA, CTAGE6, DENND6B, FAM78B, FOXC2, HSPA6, KRT17, MME, MYO1E, P4HA2, PDK3, RSPO2, SLC29A4, SYNGR3, SYTL3, TMEM45A

Column: srep12003-s1.pdf-12-TMEM191C
Caption: Supplementary Information
Genes (24): ADAM8, AQP4, CKB, DMTN, EGR3, FBXL16, FN1, GBE1, IZUMO4, KCNMB4, KDM3A, LRATD1, MBP, MEX3B, NIM1K, P4HA1, PKIA, PPP1R15A, RGS7BP, ROPN1L, SHANK3, TIMP3, UNC5A, WDR54

Column: srep12003-s1.pdf-13-ITGB3
Caption: Supplementary Information
Genes (24): ANXA8L1, BTG2, CDC42BPG, CFAP44, CHD5, CPA4, CSRP2, ERRFI1, FLNB, GADD45A, GJA3, GNRH1, HMGA2, MFAP2, PCOLCE2, POFUT4, PSTPIP2, PTPRR, RRAD, SERTAD1, SYT8, TLE6, TMEM47, VSIG1

Column: srep12003-s1.pdf-14-HYAL3
Caption: Supplementary Information
Genes (23): ADAMTS6, ARID3A, ATP2B2, DDX41, EDN1, FANK1, FOXH1, GCNT1, KLF5, LNPK, MEGF6, MLANA, NEK11, NR1D1, PRPH, PXYLP1, RUNX1, SLC25A4, SRD5A3, TNFAIP3, TPD52, VKORC1, ZNF470

Column: srep12003-s1.pdf-15-PRR5
Caption: Supplementary Information
Genes (24): ABL2, ABTB2, ACER2, ADARB1, AMPD3, BCL11A, CACNA1B, CYFIP2, DUOX2, EFNB2, FOXL1, GLTP, IL21R, LDHA, LRRC75A, NATD1, PLGLB1, SGK1, TEX9, TMEM236, UNC5B, VGLL3, ZDHHC9, ZNF175

Column: srep12003-s1.pdf-16-DUSP5
Caption: Supplementary Information
Genes (24): BIRC3, CPM, DDB2, ETS2, GCKR, IL11, JAG2, KDM7A, MAP2K1, MN1, MRAP, OSMR, PPM1D, PPP1R16A, PTPN14, RGS4, SLC35E1, SNX33, SPOCK1, STBD1, SYT7, VGF, VSTM2L, ZBTB16

Column: srep12003-s1.pdf-17-SLC2A5
Caption: Supplementary Information
Genes (24): ANXA8, AP3B2, CAMK1D, CRACR2B, CSRNP1, ECSCR, FAM234B, GDNF, GPER1, HOXB7, IGFBP2, JAKMIP1, KCP, LDLRAD3, MAMDC4, MPI, NR1I2, PLXNA2, PTPRU, PTX3, RTL3, SH2D4A, SLC30A3, TIPE3

Column: srep12003-s1.pdf-18-KCTD16
Caption: Supplementary Information
Genes (24): ADAMTS1, ANKRD13A, BEX2, C1QL4, CPEB1, DTNA, F3, FAM13A, HBEGF, IGF1R, IKBIP, ITGB4, KLF4, MRO, NAV2, OLFML2A, P2RY1, PAM, PIAS2, PODXL, RAB20, SPRY3, TLCD3A, UAP1

Column: srep12003-s1.pdf-19-PDZD7
Caption: Supplementary Information
Genes (22): BOC, CCDC80, CEACAM1, CIMAP3, COLGALT2, CRYBG3, DDIT3, DNAJB2, FOS, GPRC5A, HOXA4, INPP5D, MAGED4B, PLAC8, PRDM6, PRELID2, SERPING1, SERTAD2, SHROOM2, TGFBR1, THSD1, ZNF404

Column: srep12003-s1.pdf-20-PLXNB3
Caption: Supplementary Information
Genes (23): ACKR3, ADAP1, ATP6V0A4, B4GALT7, C8orf58, CCNG2, CTHRC1, FOXN3, FZD3, HES2, HOXB9, IPMK, MAGED4, MYADM, NRXN2, PLXNA3, SMAD9, TEKTIP1, TMEM255B, TNFRSF19, YEATS2, ZNF432, ZNF667

Column: srep12003-s1.pdf-21-TNIK
Caption: Supplementary Information
Genes (24): BBOF1, CDC42EP3, CHIC2, EGFR, EHD2, ERN1, GJB2, IGF2, KRT81, LMO7, LYZ, MIMS1, MPP4, NFIL3, NOL3, PDXP, PFKP, PORCN, SLC25A36, SPEF1, TBC1D3B, TBC1D3F, TNFSF4, TSC22D3

Column: srep12003-s1.pdf-22-SLC25A45
Caption: Supplementary Information
Genes (23): ADRB2, B3GALT4, BAIAP3, CDK5R2, CPNE5, DACT1, ESAM, FAM107B, FAM167A, HHAT, LAMB3, LPO, PAG1, PANX1, PAQR7, PMEPA1, S100A10, SLC7A5, SLC8A1, THBS1, TMEM121B, TNFRSF9, VWCE

Column: srep12003-s1.pdf-23-ZNF385A
Caption: Supplementary Information
Genes (21): AGPAT5, ALOX5AP, ASL, BHLHE40, EIF4EBP1, F11R, FBN1, FEM1C, FRMD6, HDAC9, KDELR3, LOXL2, LRP1, LRRC7, PGAM2, PTGS2, SLAMF8, TNIP1, TSGA10, TUBB6, ZNF654

Column: srep12003-s1.pdf-24-ARL6
Caption: Supplementary Information
Genes (24): AHNAK, APAF1, ATP2B3, B4GALNT4, BTG1, C7, DUSP14, DUSP6, EPS8L2, ETS1, FHL2, FSTL3, NCKIPSD, NEDD4L, NPR3, OCEL1, PLCB4, RHPN1, SLC19A2, SUCO, TCP11L2, TLN2, UGCG, ZFP36

Column: srep12003-s1.pdf-25-TMEM67
Caption: Supplementary Information
Genes (24): ACTA2, ADAMTS9, ATP2B4, BACH1, CCR10, CEP250, COL17A1, CPEB4, CTXN1, DNAJB4, EBI3, EPB41L4B, EPPK1, GXYLT2, HS3ST3A1, IBA57, KDM4C, MAPK7, MINDY2, OSR1, PNPLA7, RELT, SLAMF7, SNTB1

Column: srep12003-s1.pdf-26-SCD
Caption: Supplementary Information
Genes (24): ADCY5, BMPER, CARMIL2, CCSAP, CGB8, CHST3, COL5A1, GPM6B, GPX3, H2BC5, HDHD5, IER3, JUN, KDM4B, MAFK, METRNL, MT2A, PCDH1, RYR1, SEC61G, SLC2A13, TMEM184A, TSPAN5, ZFPM1

Column: srep12003-s1.pdf-27-NAT8L
Caption: Supplementary Information
Genes (23): ADRA1D, AEN, AGAP1, BDKRB1, BHLHE41, CHAC1, COL4A1, GCHFR, HIVEP2, IL32, IMMP2L, KLF7, MKNK2, MLXIP, NR4A3, PARM1, PHLDA3, SAMD4A, TANC2, TBC1D3, TMEM191B, TUBGCP2, UBR5

Column: srep12003-s1.pdf-28-GAL3ST4
Caption: Supplementary Information
Genes (23): ADAM12, ADRA1B, ARHGAP22, CCDC183, CRIM1, DPCD, DUSP8, FAM117B, FOSL2, HECW2, NEDD9, NOCT, PARP8, PFKL, PIP5KL1, PITPNC1, PLAUR, PTPRH, PYGL, RALGAPA2, RNF182, RNF207, SLC35A3

Column: srep12003-s1.pdf-29-PLOD1
Caption: Supplementary Information
Genes (24): ANKRD36B, CTH, EDEM1, F2RL1, FAM219A, FNIP2, FOXD1, GGT1, GRIK2, HDAC11, IRF7, LRRC17, NKX3-1, NRG4, PAPPA, RAB11FIP5, RFLNA, RRAGD, SLC15A4, TBC1D3H, TPI1, TRIO, TUFT1, ZXDA

Column: srep12003-s1.pdf-30-KIF17
Caption: Supplementary Information
Genes (19): ACTBL2, BCKDK, BPNT2, CCDC169-SOHLH2, CSPG4, FAM120AOS, FLRT1, FLVCR2, FOXD4L5, HERPUD1, HRH1, NREP, PGAM1, PGAM4, RELB, SLC38A4, SLC45A1, TAMALIN, VEGFC

Column: srep12003-s1.pdf-31-HIST1H2BF
Caption: Supplementary Information
Genes (23): AKR1C1, AKR1C2, CDC20, EFCC1, GBP4, GUCY1B1, H2AC14, H2BC13, H3C11, HSPA12B, IFI44L, IMPA2, ITGB1BP2, KLHL14, MEX3A, NKX6-1, PRB3, PRRX2, RAB7B, S1PR5, SUCNR1, VN1R4, ZSCAN31

Column: srep12003-s1.pdf-32-HIST1H2BM
Caption: Supplementary Information
Genes (21): ARL9, ASPM, CCNB1, CDK15, CFAP92, CORT, CYS1, FOXD3, GUCY1A1, H4C4, KIF20A, LMNB1, MCOLN2, MELTF, NR0B1, NRG2, PIMREG, PLK1, SLC14A1, SLC43A2, SOX18

Column: srep12003-s1.pdf-33-HIST2H3C
Caption: Supplementary Information
Genes (23): ACY3, ADM5, ALDH1A3, AURKA, BATF2, DDO, DEPDC1, E2F2, EXOC3L2, H2AC4, H3C13, HOXA7, IDO1, IL7, MAP2K6, PLA2G4A, PLEKHG4, POLE2, RSPO3, RUMY1, TMEM253, TMT1A, ZNF843

Column: srep12003-s1.pdf-34-LYPD6B
Caption: Supplementary Information
Genes (23): ALDH3A2, ASF1A, CDCA7, CROT, GBP2, KRT12, KRT39, LCP2, LHX8, MCM10, NUGGC, PCDH18, PDK4, PIK3R3, PTPRC, PTPRCAP, RHBG, SAPCD2, SLC7A11, SOCS1, TDO2, TNFRSF11B, VMO1

Column: srep12003-s1.pdf-35-MCM3
Caption: Supplementary Information
Genes (23): CCNB2, CDC25B, CLDN10, CLDN11, COX7B2, CRISPLD1, CYP1B1, DLGAP5, FZD2, H1-3, H2AX, HECW1, HJURP, HNF4G, IFIH1, KLRK1, SLC16A14, SLC22A11, SLC37A2, SP110, SPTSSB, TRPV2, VIPR1

Column: srep12003-s1.pdf-36-CCNA2
Caption: Supplementary Information
Genes (21): ANXA10, C4orf36, CCNF, CDCA8, DCTPP1, ETNPPL, ETV1, FAM50B, GDPD3, HMGB3, LPAR6, MCM5, MCM7, MPZ, NCAPH, NDUFAF4, OLR1, OSGIN1, RUMY2, RUMY4, SLC1A7

Column: srep12003-s1.pdf-37-FDXACB1
Caption: Supplementary Information
Genes (24): ALX4, BANK1, CDC42EP4, CHRFAM7A, CPT1A, DBP, FGF1, FOXF1, GNG2, GPRC5C, H2AC11, H2AC20, IRAK1BP1, LBX2, LURAP1L, NECAB2, OPN1SW, OSR2, PDE5A, PRC1, RFX5, TMPO, TROAP, UNG

Column: srep12003-s1.pdf-38-DEPDC1B
Caption: Supplementary Information
Genes (24): ANXA2R, AURKB, BCL2, CORO1A, CPXCR1, DSCC1, FOXM1, GALNT14, H3C10, H4C3, HMGN5, HOXD3, INAVA, KIF15, MCM6, OIP5, ORAI1, PRTFDC1, SLC40A1, SLCO3A1, TRIM47, UBE2T, UHRF1, USP13

Column: srep12003-s1.pdf-39-CENPF
Caption: Supplementary Information
Genes (24): ATF7IP, BDH2, CASP1, CBX6, CDCA3, CDKN3, CENPA, CENPE, CMPK2, COQ3, GMPR, HMMR, IFI44, IGFN1, IRAG1, KLRC3, MPV17L2, NECAB1, PARP9, PSMB8, SELENBP1, SHISA3, TACC3, TNFRSF8

Column: srep12003-s1.pdf-40-FBXW10
Caption: Supplementary Information
Genes (24): ACVRL1, CCDC102B, CENPV, DBF4, FAM86B1, GBP1, GIMAP2, HOXD4, HSPA1A, HSPH1, KRT78, LNP1, MCTP2, MTHFD1, RDM1, RPS6KA5, SOBP, TEDC2, TESK2, TMC6, VASH2, ZNF467, ZNF771, ZNRF2

Column: srep12003-s1.pdf-41-TONSL
Caption: Supplementary Information
Genes (24): AKR1C3, B3GALT2, C14orf93, CAVIN2, EXOSC4, FOXD2, GNAL, GULP1, H4C1, HEY2, HOXA2, KIF18B, KNSTRN, KPNA2, LAP3, LZTS1, MAB21L2, NDP, OAS1, PRKACB, SOX11, TMEM220, VARS1, WDR76

Column: srep12003-s1.pdf-42-HSD17B11
Caption: Supplementary Information
Genes (24): APEX1, BIRC5, CEP55, DNAJC15, GSR, H2BC18, HES1, INCENP, KIF22, MEPE, OAS2, PBK, POP1, PRMT3, R3HCC1, SAMD13, SNN, STAT1, TKT, TMEM229B, TOE1, TRIL, TRIM6-TRIM34, ZNF618

Column: srep12003-s1.pdf-43-ALDH3A1
Caption: Supplementary Information
Genes (23): ABCC2, ADISSP, AP1AR, ARAP3, CAVIN3, CHCHD10, DIO2, E2F5, FAIM, FBXO43, HAND2, HMBS, HOXD13, NPTX1, NRM, PREX1, RBM47, RFC4, RNF157, RTN4IP1, SLC25A35, SOX5, TOP2A

Column: srep12003-s1.pdf-44-ARHGEF6
Caption: Supplementary Information
Genes (24): BAG2, BUB1, CCDC178, DRD1, FAM111B, FBXO24, GINS2, H4C12, IL23R, IRF2BPL, KIF23, KLRC2, LYPD6, NASP, NQO1, PARPBP, PIF1, PKN3, PRRT1, RPP40, STXBP5L, TCF7, TOR3A, TTF2

Column: srep12003-s1.pdf-45-LBR
Caption: Supplementary Information
Genes (24): ARHGAP11A, ATIC, BRIX1, C11orf71, CMTM1, FAXC, FBXO30, FCHO1, GABRQ, IFIT1, LYPD1, MCCC2, NUP88, PAX6, PGD, PLAU, PRR11, RGS18, RTP4, SPC24, STOX2, TENT5B, TIMELESS, TYW3

Column: srep12003-s1.pdf-46-HOXA11
Caption: Supplementary Information
Genes (24): BFSP1, CEP41, CHAC2, DLX1, FAM78A, GABRG2, GEMIN6, HS3ST1, KIF11, KLHL23, KYNU, PFAS, PTGER2, RFC3, RUNX3, SLC20A1, SLC5A6, SOX12, ST6GALNAC4, SUOX, TBXAS1, TIMM10, TSPAN15, TUBG1

Column: srep12003-s1.pdf-47-FAM133A
Caption: Supplementary Information
Genes (23): B3GALNT1, BUB1B, CACYBP, CALHM2, CEP20, CIITA, EBF1, GLDN, GSTA4, HASPIN, HAUS1, HERC5, HOXC8, LIPE, LSM2, LTV1, NEIL3, PIR, POP5, RAB26, RIPOR3, STMN1, TRAM1L1

Column: srep12003-s1.pdf-48-SLC2A12
Caption: Supplementary Information
Genes (23): ADAT3, BAHCC1, CALHM5, CDC25C, CDC7, CYP4F11, FAH, FGF7, ISOC1, KIFC1, LIMD2, MARS2, MEIS1, MIIP, PDE1A, RANBP3L, RHOJ, RNF26, RUVBL1, SACK1D, SSX2B, UBE2C, ZNF174

Column: srep12003-s1.pdf-49-SQRDL
Caption: Supplementary Information
Genes (23): ALKBH2, APOBEC3B, CCT5, CENPH, CHEK1, CRYZ, ELAC2, GCLM, HMGB1, KAT2A, KIAA0930, KIF14, LGALS9, LRR1, LRRCC1, MIS18BP1, PER3, SIX1, SOX15, TIGD1, UGT1A4, XAF1, ZWINT

Column: srep12003-s1.pdf-50-CYP26B1
Caption: Supplementary Information
Genes (24): ANGPTL1, C1QBP, CKS1B, CRTAM, CSKMT, FIGN, FMO4, GINS1, GLMN, HR, IDH1, IFI35, LONRF2, MON1A, PLEKHA4, PPM1L, RFC5, RRS1, SLC4A8, SPAG5, SSX1, SUV39H1, TMEM177, UGT2B7

Column: srep12003-s1.pdf-51-GYG2
Caption: Supplementary Information
Genes (23): ATP23, C4orf46, CARD9, CBR3, CEP97, CKAP2, CKAP2L, DUSP23, ECT2, EMC2, FANCD2, GRK6, H1-0, MBNL3, MSX1, PCLAF, PHF19, PHOSPHO2-KLHL23, PLK4, RTEL1, SSX2, SUN3, TMEM53

Column: srep12003-s1.pdf-52-EEF1E1
Caption: Supplementary Information
Genes (23): BOP1, C9orf40, CHN1, CKS2, HSPA8, HSPD1, MEGF9, MRPL50, MRPS12, MVB12A, NPB, NSMCE4A, PA2G4, POLR3K, PSMB9, RGCC, SHOC1, SLC12A8, SPMIP4, STEAP1, UBE2S, VAV3, ZIC1

Column: srep12003-s1.pdf-53-SLC7A8
Caption: Supplementary Information
Genes (23): ABHD2, ACAT2, ARL6IP1, BORCS6, C1QTNF6, CEP78, DGLUCY, EXOC6, FERMT3, GCA, GINS3, HNMT, HNRNPA3, HNRNPR, HOXB13, IL22RA1, NUP37, PPP2R5D, SAMD9L, SKP2, TEAD2, THYN1, TSEN54

Column: srep12003-s1.pdf-54-WBSCR17
Caption: Supplementary Information
Genes (24): AASDHPPT, ANKRD35, C16orf54, CABLES1, CACNA2D4, CASP6, FHOD1, FOXA2, H3C2, HSPA1B, HSPE1, MIS18A, NOC4L, NUP35, PHOSPHO1, PLEKHA6, PLSCR1, PRIM1, SHCBP1, STOML2, UBR7, UNC5C, WDR62, ZNF804A

Column: srep12003-s1.pdf-55-TCF12
Caption: Supplementary Information
Genes (24): BCL2L12, CENPM, COL24A1, DHX30, GALM, GRWD1, GTF2H4, HCFC1, MED30, MNS1, NCAPD3, NUF2, PHF14, PITX1, PRDM8, PRR3, PTGR1, SETD9, SYNM, TAF6L, TMEM140, TOX2, USP46, ZDHHC14

Column: srep12003-s1.pdf-56-MAPK10
Caption: Supplementary Information
Genes (24): CC2D2A, CCDC28B, CLSPN, CMTM8, COA7, DDX39A, H3C15, HIBCH, KCNN3, LANCL1, LYN, NDST3, NUP107, PSRC1, RAD54L, RAD9A, RIOX1, SCLY, SLC25A28, SLC4A4, SOCS2, SP140, SPR, ZNF367

Column: srep12003-s1.pdf-57-HSD17B10
Caption: Supplementary Information
Genes (23): ADAMTS17, ALDH16A1, CBX2, CHD4, DHRS11, DHX58, DNA2, EFHD1, ENPP2, FAM184A, FRK, KYAT3, LMO4, MND1, NAPEPLD, NCAPD2, NEK3, NXPE3, ORC2, PAQR8, QRSL1, TBPL1, TMEM97

Column: srep12003-s1.pdf-58-GALT
Caption: Supplementary Information
Genes (22): BCL3, CABLES2, CDK1, CSRNP3, E2F1, FAM120C, FANCF, FLOT1, GLCCI1, GTSE1, HERC6, IFIT3, IGFLR1, KIF21B, LSM10, MAPRE2, RCCD1, SARS2, SMC3, TIGD4, UBQLN4, ZFPM2

Column: srep12003-s1.pdf-59-SAMD11
Caption: Supplementary Information
Genes (23): CASTOR2, CCT4, CDC45, CDC6, DNAJA1, DTD2, EPHA7, ETFDH, EXOSC8, IPCEF1, KLHDC8B, LMNB2, MRPL4, NAPRT, NMI, NR2C2AP, ORC1, PHETA1, QNG1, RANGRF, SCIN, SRXN1, ZNF77

Column: srep12003-s1.pdf-60-RRP9
Caption: Supplementary Information
Genes (24): ALPK1, ASF1B, ASRGL1, ATP5MC1, BEND3, CDT1, DDX54, H1-10, HAUS8, HMGN2, HYKK, KCNAB2, MAMSTR, NUP188, PARP2, QTRT1, RNASEH2B, TIPIN, TMEM218, TTC5, TTK, WNT3, XRCC3, ZNF454

Column: srep12003-s1.pdf-61-ABCF2
Caption: Supplementary Information
Genes (24): APEH, CHAF1B, CIT, ESRRA, FGD6, FMO3, MX1, NOP16, NUP160, OSGEPL1, PARP1, PIK3CG, PLEKHS1, RBMXL1, RBPMS2, RCC1, RPAIN, SEMA6C, SRSF2, SUMO3, TRIM14, TRIM34, TRMT11, TXNRD1

Column: srep12003-s1.pdf-62-KCND1
Caption: Supplementary Information
Genes (24): AKR1B10, ALKBH4, ANP32B, CEND1, CNTLN, CUTC, CYB5B, EML3, FOXG1, LSR, MELK, METTL16, MKI67, MRPL9, MTHFD2L, NOP2, OLFML2B, PDK2, PSMA3, RIDA, SLC35G1, TOX, WDR17, ZNF385D

Column: srep12003-s1.pdf-63-CPS1
Caption: Supplementary Information
Genes (23): ARHGAP19, CALCRL, CDH15, DTX3L, HYLS1, IL15RA, IRF2, ITPKB, LRRC45, MESP1, NEK2, NPM3, NRF1, PRELID3B, RARG, SFXN4, SLC25A5, TCIM, TMCO4, UBA7, WDR12, ZNF689, ZNF784

Column: srep12003-s1.pdf-64-MYPOP
Caption: Supplementary Information
Genes (23): CEP70, CHORDC1, COMMD8, E2F8, ECHDC1, FAM81A, GPATCH4, GPD2, H2AZ1, HOXC13, METAP1D, MGST1, NMRAL1, NOL11, NRGN, PABIR2, RAVER2, RHBDL3, RRM2, SSBP4, SYNE3, TOMM22, TRMT1L

Column: srep12003-s1.pdf-65-DIMT1
Caption: Supplementary Information
Genes (24): ALKBH6, APOL3, C18orf54, CHAF1A, DBR1, DDX60, EZH2, FECH, FGD1, GGCT, HMGA1, ID3, OR10H1, PGAM5, PHB2, PKIB, PKNOX2, PSMD5, RFTN2, SLC4A11, SMARCD2, SPC25, TIMM8A, XRCC1

Column: srep12003-s1.pdf-66-PBX1
Caption: Supplementary Information
Genes (24): ABHD11, ADAMTS3, AFP, CREB3L4, DLAT, EIF2B3, FARSB, FGB, HNRNPA1, HNRNPDL, HSP90AB1, IRF1, MCM4, MXD3, NR1I3, NRDE2, NUP85, POLD1, RSRC1, SCFD2, SEMA3A, SOX4, SRSF1, ZNF792

Column: srep12003-s1.pdf-67-NCOA7
Caption: Supplementary Information
Genes (23): ACYP1, ADCY3, AUNIP, CLIC2, COASY, FLAD1, HMCES, HSP90AA1, LDAH, LPAR1, MRPS27, NOP56, PAGR1, RANBP1, RBM24, RNFT2, RPF1, SLC12A9, SLC25A18, SMAD1, ST8SIA1, TANGO6, WDR4

Column: srep12003-s1.pdf-68-HIST1H3D
Caption: Supplementary Information
Genes (23): ABHD8, AHSA1, BORCS5, CAND2, CAT, CYP4X1, DCAF4, DTYMK, FASTKD3, HNRNPM, IFIT5, LACTB2, MROH2A, MRPL47, NUFIP1, OSBPL11, PSMC6, SLC25A12, SMC6, TBC1D31, TBL3, TFAP4, THEM4

Column: srep12003-s1.pdf-69-BLM
Caption: Supplementary Information
Genes (24): ACTR5, AGFG2, ALG6, CCDC116, CENPW, DDAH2, FBXO5, FEN1, H1-5, HYAL2, KCNE4, MIA2, MMAA, MTFR2, NAE1, NQO2, PDCL3, PHTF2, POLR1E, PRMT1, QPRT, RACGAP1, RIPK4, SS18L2

Column: srep12003-s1.pdf-70-PDE6D
Caption: Supplementary Information
Genes (24): AQP3, B4GALT6, BRD7, CENPI, CIP2A, CITED1, DENND1B, DLX2, ELOVL4, EPHX1, FAR2, LYSMD2, MAP10, MAT2B, MINDY1, NEURL1B, RABL3, RADX, SCML1, STAT5A, TMEM160, TRIM16, ZBTB45, ZMYM1

Column: srep12003-s1.pdf-71-DDX56
Caption: Supplementary Information
Genes (22): AAMP, ALKBH8, ANLN, CPA1, CTPS2, DHX37, DLX6, FDX1, GCSH, GPR18, HVCN1, LURAP1, MYBPH, NUDT12, OASL, PCDH20, PDCD2L, POU6F1, TUBGCP4, WDR74, WSCD2, XRCC5

Column: srep12003-s1.pdf-72-C9orf46
Caption: Supplementary Information
Genes (24): ABCA6, ABHD15, CCDC61, CDH24, CSE1L, DOCK10, EML5, FANCG, GBGT1, H2BC21, HMG20B, HMGB2, IRF3, MCM2, MID1IP1, MRPL24, MRPS28, NLRC5, P2RX6, RBMX, SLC35D4, TIPE1, TMEM121, TOMM40L

Column: srep12003-s1.pdf-73-ANKRD44
Caption: Supplementary Information
Genes (24): ALG14, APOL6, ATP5MC3, BEND6, CCNE2, COPS4, CYP2S1, ETAA1, GK, HADH, L3MBTL2, MRPL34, MRPL52, PFDN4, PFKM, PRICKLE3, PSME2, RPP25, SNRPD1, TAF5, TIGD2, TLR1, WDR46, ZFP69

Column: srep12003-s1.pdf-74-TTC27
Caption: Supplementary Information
Genes (24): ABCC4, ATE1, BTN3A3, CCT6A, DNAJC9, ECSIT, GSDMD, HAT1, HSPA14, HTATIP2, MRPL18, MTCL2, NDC80, NDRG4, NOL7, NUP205, PKMYT1, RBM42, SETDB2, SMC4, SNAI1, ST20-MTHFS, TTC23, UTP20

Column: srep12003-s1.pdf-75-TRABD
Caption: Supplementary Information
Genes (24): AHCYL1, AIFM1, BIN1, CAP2, CISH, CWC27, DGKI, DHX57, DNAJC12, ERCC6L, HDGF, HINT3, HNRNPA2B1, IDH3A, KIF18A, KIF4A, NCAPG, NDRG2, PARP12, PCGF6, PTCD2, RNFT1, TRIM59, ZC2HC1A

Column: srep12003-s1.pdf-76-UBE2L6
Caption: Supplementary Information
Genes (24): ACSF2, BLMH, CCDC8, CCT3, CDAN1, COX10, DCAF15, DOLPP1, KRT4, LIPH, METTL4, MRPL15, MRPS7, NOXO1, PDCD2, PDE4B, PPM1B, PRR16, SPIDR, TDRKH, TMEM126A, TTC38, TXNRD3, ZNF816

Column: srep12003-s1.pdf-77-NAA15
Caption: Supplementary Information
Genes (23): C2CD2, CCNO, CNDP2, DAB1, DPH6, EFR3B, H1-1, JRK, MRPS15, MRPS16, NIP7, NTHL1, PNPT1, POC1A, RNASEH2A, SAAL1, TFDP2, TFEB, TPMT, TRMT5, TYSND1, WDR83, ZC3HC1

Column: srep12003-s1.pdf-78-CXorf38
Caption: Supplementary Information
Genes (24): CCHCR1, CDC25A, CHTF18, HACL1, MED24, NUP62, PAFAH1B3, PNO1, POLA1, PRKD1, PRORP, RPUSD1, SLC15A3, SLC35F6, SLC68A1, SNRNP35, SULT1C2, SYTL5, TMEM126B, TPP2, TUSC1, UBL7, WDR3, ZNF512

Column: srep12003-s1.pdf-79-TCF7L2
Caption: Supplementary Information
Genes (24): C1orf216, CCDC89, CEP57L1, CLDN22, CYC1, DNMT1, DUS3L, ESPL1, EXOSC9, GON7, GTPBP6, HGH1, ISOC2, KLHL38, MYO18A, PCCA, RPUSD4, RRM1, SALL1, SETD1B, SF3A2, TREX1, TSFM, USP1

Column: srep12003-s1.pdf-80-WDR18
Caption: Supplementary Information
Genes (24): ANKDD1A, CCDC73, CCL2, CHRNA5, CORO1B, DLG3, DNAAF2, EMG1, ENTREP3, FANCL, HGH1, KLRC4-KLRK1, MRPS14, NTNG2, PSMG2, RASL11A, SCARA5, SMARCB1, SNRPA1, TEDC1, UGT1A3, UTP15, ZNF234, ZNF300

Column: srep12003-s1.pdf-81-SFMBT1
Caption: Supplementary Information
Genes (24): ACAA2, ALDH1B1, DZIP1, EHMT2, FANCE, FH, FUT8, GALNT9, GMNN, GNAI1, HEATR1, HOXB5, HTATSF1, KBTBD6, MMP16, MRPL12, MRPL58, MUTYH, ODAD2, PPIL1, SPA17, TDRD3, TNPO2, USP18

Column: srep12003-s1.pdf-82-GYG1
Caption: Supplementary Information
Genes (24): APEX2, ATAD2, ATF1, BCS1L, CCT2, CEP85, CS, EMILIN2, GEMIN5, HABP4, HSPA2, HSPA4, INTS15, JAKMIP2, LRRC8B, NDE1, NOC2L, PCYT2, PTTG1, SLC25A10, SMARCE1, TBX2, TCP1, ZFHX4

Column: srep12003-s1.pdf-83-PSMA4
Caption: Supplementary Information
Genes (24): ACSL5, ADAT1, ANKRD23, C1QTNF2, CCDC74B, CDK4, CENPN, CKLF, DHX35, HMGN3, INCA1, JADE2, LARS2, LRRC8D, LYRM2, MROH6, PFKFB2, PPIH, PSMD6, SNRPE, SRSF4, TEF, TIMCC, UBB

Column: srep12003-s1.pdf-84-DBF4B
Caption: Supplementary Information
Genes (23): ABHD16A, ABHD3, ATG4C, AXIN2, CDIN1, CETN3, ELOVL6, G2E3, HDGFL3, HOXC6, HYPK, IPO4, MRPL1, MRPL22, NDUFS2, OTUD6B, POR, PRMT7, PXMP4, RFXAP, SH3TC1, STMN3, ZRANB3

Column: srep12003-s1.pdf-85-TIMM50
Caption: Supplementary Information
Genes (24): AAAS, ALYREF, ANP32E, BCCIP, CCDC138, CMSS1, CTCF, CTU1, DIS3L, EIF2AK2, LRRC20, LRRC34, MAD2L1, MECOM, MYBBP1A, NUP93, NUTM2A, PAXIP1, SCRN1, SEC16B, SLC16A9, SNRNP70, SUMO2, TTLL12

Column: srep12003-s1.pdf-86-DEPDC4
Caption: Supplementary Information
Genes (24): C6orf136, CNKSR3, DUSP19, FUNDC1, GIN1, HNRNPA0, HNRNPU, IFIT2, LPA, LPCAT4, MRM1, MRPL38, NOD1, PRIMPOL, RPUSD3, RTTN, SF3B3, SMAD6, TACO1, TAF4, TMEM201, TPK1, UTS2B, VRK2

Column: srep12003-s1.pdf-87-C14orf21
Caption: Supplementary Information
Genes (23): ADGRE1, ANKRD30B, ATAD5, ATN1, BIVM, CHCHD1, DHX9, DNAJB1, EXOG, EXOSC5, HEXIM1, HOXA1, KYAT1, NHERF1, NUDT16L1, NUSAP1, PPA1, PRR22, PSMB2, RCC1L, RPIA, SLC38A6, TUBGCP3

Column: srep12003-s1.pdf-88-KNTC1
Caption: Supplementary Information
Genes (24): CENPK, DOLK, ELMO1, GPC2, GPR39, HMGN1, HNRNPD, HNRNPL, HPF1, KATNAL2, LDHB, LYPD5, NDUFV2, PAIP1, PDLIM3, PIPOX, POLR1F, PPARGC1B, PPP1R3D, RIPK2, SATB2, SMARCD1, SRGAP2, TAF1B

Column: srep12003-s1.pdf-89-ABCD4
Caption: Supplementary Information
Genes (24): ADGRA3, AKAP1, BAZ1A, CASP9, CENPO, CXCL12, FHAD1, IKBKG, IQCN, IRX1, KPNB1, MRTFB, MYO18A, NARS2, NOL12, PHETA2, PLEKHF1, STEAP2, TACC2, TMSB15B, TPX2, TSHZ1, TTLL2, ZNF593

Column: srep12003-s1.pdf-90-GATSL2
Caption: Supplementary Information
Genes (24): AGK, ARHGAP26, C20orf96, CCDC106, CHEK2, DECR1, ETHE1, FANCM, FPGT, GLI3, GSAP, GTF2H2C, INPP1, LIAT1, LIN9, MOCOS, NTAQ1, POLR3GL, RDH14, SDSL, SHISAL1, SIPA1L2, URB2, VARS2

Column: srep12003-s1.pdf-91-MAD2L2
Caption: Supplementary Information
Genes (23): BYSL, CASTOR1, EIF2B4, EIF2B5, ETFRF1, EWSR1, HELLS, HSPE1-MOB4, ILF3, LIFR, LRWD1, MAP9, MSH2, NGDN, PSMD11, PTMA, RPUSD2, RTKN2, SAE1, SLC26A11, SRRT, ZHX1, ZNF680

Column: srep12003-s1.pdf-92-TARBP2
Caption: Supplementary Information
Genes (23): AGBL3, BCL9, BRAT1, CENPB, COPG2, CRISPLD2, ERCC3, HSF2, LRIG3, MDFIC, MRPL20, NICN1, NUCKS1, PDS5A, PHF11, PPP5C, RAD54B, RPP30, RSAD1, SAP30L, SCRN2, TPRKB, TSPAN12

Column: srep12003-s1.pdf-93-C19orf57
Caption: Supplementary Information
Genes (24): ATG3, C4orf33, CAB39L, CGAS, DCPS, GABPB1, GFM1, IQSEC2, KGD4, KLF9, PAK1IP1, PPARG, RNF31, RNF43, SAMHD1, SESTD1, SFPQ, SLC9A5, SNRPF, TAP2, TARS2, THAP7, UCK2, WDR36

Column: srep12003-s1.pdf-94-TRMT12
Caption: Supplementary Information
Genes (23): ANKRD9, BEX1, CDH26, CNTRL, FANCI, GNB1L, HDDC2, HGF, KIAA0586, METAP2, METTL5, NDUFB10, PPP2R1B, SAPCD1, SNRPA, STN1, TLE4, TNS2, UBTF, UGT1A10, UROD, WDCP, ZNF326

Column: srep12003-s1.pdf-95-C6orf1
Caption: Supplementary Information
Genes (24): AATF, BARD1, BZW2, CAD, CENPP, CKAP5, DCLRE1B, DNTTIP2, DZIP3, EID2, ENAH, F12, FBXL19, FZD9, KDM5D, MTMR2, NFYC, NR2F1, OTX1, PRDM10, RFC2, SPSB1, TTI2, ZW10

Column: srep12003-s1.pdf-96-GPAM
Caption: Supplementary Information
Genes (24): ARHGAP28, CCNE1, CMKLR1, DCK, DHFR2, DNAJC17, FKBP3, FUBP1, GCNT3, GFER, GPRIN1, MRPS30, MTERF3, NDOR1, NUCLEOLIN, PACSIN3, PEX14, PPM1G, SET, SLIRP, STXBP4, TAF6, TSPYL1, VPS36

Column: srep12003-s1.pdf-97-KLHL8
Caption: Supplementary Information
Genes (23): ADSL, APOBEC3A, ARAP2, DTX3, EBAG9, EXOSC2, GEMIN2, HELZ2, HOXA3, L3MBTL3, LAS1L, MMP28, MSANTD4, MTNAP1, NSMAF, PGPEP1, PSMB6, PTCH2, SLC6A15, SPTBN2, SQSTM1, TYRP1, UBLCP1

Column: srep12003-s1.pdf-98-FRAT1
Caption: Supplementary Information
Genes (24): ALAS1, AMIGO1, AR, CIAO3, COA3, CSMD1, DNAJC19, DUT, GTF3C6, HACD2, KRABD2, LSM5, MAGEA10, MORC2, MRPS9, NDUFA9, NETO2, NFIB, PECAM1, SLC2A8, TALDO1, TCF3, TXN2, USP49

Column: srep12003-s1.pdf-99-KIF20B
Caption: Supplementary Information
Genes (24): ADNP, CHERP, CTPS1, DGAT2, DPF1, EEF2KMT, EXOSC10, FANCA, FEZ1, HDIP1, IMP4, MICB, NALF1, OXA1L, PLEKHH3, POLR1B, PSMB10, RCC2, SKA3, TRDMT1, USF1, ZFP14, ZNF260, ZNRF3

Column: srep12003-s1.pdf-100-DUS4L
Caption: Supplementary Information
Genes (24): CABYR, CIBAR1, DARS2, ETFA, EXO5, FASTKD1, FZD6, GTPBP3, KNOP1, LSM6, MMS22L, MPHOSPH9, MPP1, PDZRN3, PPIF, RBBP9, SGO1, SLC25A29, SNX18, SRI, SUCLG1, THAP10, TMEM131L, ZNF319

Column: srep12003-s1.pdf-101-JAKMIP3
Caption: Supplementary Information
Genes (24): ADGRB2, AIP, ATR, CYREN, DDX11, DDX20, DPH5, DUS2, EXOSC3, KANK2, LYAR, NDUFS3, PFDN2, PHC1, PLAAT4, PRKD2, RALGPS1, RIOK1, SHKBP1, SSRP1, TGIF2, TPGS1, TRIM45, ZNHIT2

Column: srep12003.pdf-0-Unnamed_0
Genes (11): ASPM, CDC20, DUSP1, GADD45B, LMNB1, MAFF, MCM3, PIMREG, PLK1, RIOK3, WSB1
